Paper: PMC11260554
Source: Rummagene, which extracts columns of genes from supplementary tables. Genes are given as human symbols even where the study used another organism, and not in the table's order.

Column: TCA-15-1626-s001.docx-0-DAB2
Genes (173): TMSB4X IL2RA GNB4 CTSB CXCL16 CD81 LAPTM5 BRI3 EMP3 SERPING1 MRC1 C1QB CSTB CTSD NPL ARHGAP18 SPP1 IRF8 CAPG MS4A4A KCTD12 MFSD1 RAB31 HBEGF HLA-DRA FCGRT MS4A6A ITGB2 CTSC CREG1 GPNMB A2M PMP22 KLF4 FCGR2A TMEM176B IFI44L VAT1 CD163 MAFB FPR3 AIF1 MSR1 GRB2 RNASET2 SIGLEC1 LY86 HLA-DPB1 CXCL2 CCDC88A RGS10 MMP14 HMOX1 AP1B1 COLGALT1 FCER1G BCAT1 ANXA2 SDS SLC15A3 SLC2A5 ZNF385A SLC29A1 FCGR2B GPI MS4A7 IER5 GPR183 ADA2 TIMP2 CXCL3 SLCO2B1 CSF1R RASSF4 GADD45B CYBB ABHD12 SDC3 GRN LILRB4 MT2A DNASE2 PEA15 CORO1C HLA-DRB5 RNASE1 MPP1 LAIR1 SIRPA HLA-DQA2 GM2A SLAMF8 NRP1 VIM GNAI2 CCL2 TFEC AKR1B1 RNASE6 PARVG ADM FMNL2 APOE CD4 C1orf162 OTUD1 LGALS1 HLA-DMB LGMN PLTP TFRC HK2 SLC7A7 PLXDC2 NUPR1 FCGR3A TMEM176A TTYH3 C1QA LIPA RB1 RNF130 IL4I1 CFD TYROBP DPYSL2 SAMHD1 CTSH GSN TPP1 HEXB THBD AXL PLD3 LYZ ACP5 LGALS3 C1QC RASGEF1B CD63 CTSL MPEG1 HLA-DPA1 HLA-DRB1 GLUL CD14 APOC1 RAB20 ADAP2 PLEK INSIG1 VEGFB DBI CST3 ATP6V1F ABCA1 CD74 HNMT CCL18 VSIG4 NPC2 TGFBI HLA-DQA1 GPX1 CD86 PSAP HLA-DQB1 IFNGR2 YWHAH CTSZ LGALS9 FTL SCARB2
